Paper: PMC12979858
Gene lists read by software from the paper's tables and supplementary files (Rummagene). Names were converted to human gene symbols, whatever the organism studied; row order is not kept.

Column: 44319_2025_671_MOESM4_ESM.xlsx-Sheet1-Dataset_EV1_List_of_WDR47_proximity_proteins
Genes (1064): MAGI1, NONO, DHX57, C22orf23, C1QBP, STS, EPN3, GDAP2, PALM2AKAP2, SPTBN1, GPD2, P4HB, MFN2, SUN1, APOE, ERBIN, SCAP, SECISBP2, SGPL1, RAB9A, PPP2R1A, TP53BP2, CSN3, SQOR, NMT1, MGST1, TACC1, DCAF7, YIF1B, REPS1, IFT27, CPSF1, SLC30A5, APEH, HOOK1, NPR2, HSDL2, TLN2, GNAO1, RADIL, DNAAF10, GSK3A, MYO5A, RAB7A, NOS1AP, LMAN1, MARK2, IQCB1, SRC, ABCA1, PATJ, TDRD3, CPNE2, DCLK2, ZC3HC1, DNAI1, DRG2, CNOT1, COPB1, TLN1, WDR6, ELP1, DRC4, CBL, MICOS13, NEK5, EIF3H, MYO7A, PSMD3, MLF2, CUL2, CLIP4, AQP4, EIF3G, MYDGF, MYO1E, KIF1A, PALM, PKN2, PGM5, HADHB, HSBP1, TPT1, XPOT, TFCP2, TRAF4, STX12, STIP1, HK2, NHSL1, NPLOC4, ANO10, AP1B1, OSBP, ZFR, TBC1D32, PI4KA, RBM39, DCDC2, RP2, EPS15, NOMO1, PLEC, GNA11, STOX2, SNX6, GFPT1, CRTC3, ANXA4, ANK2, RSPH9, RRAS2, CALM1, NEDD9, PKN1, WDR35, CTBP2, SNX14, COPS4, CEP95, OPTN, DYSF, SMC1A, SYNC, WDR13, NCEH1, BDH1, WDR37, FAF2, MORN5, EHD1, OSBP2, SYNE2, IPO7, GNA14, FLNA, TTC34, KIFBP, PGK1, LMBRD1, PSMD4, SEC13, IFT52, HNRNPD, MAP1A, HIP1R, CDK16, CCDC88C, BBS9, TCHP, CAND1, EFHB, EIF3C, DRC5, CKAP5, CEP78, MIA2, PAIP1, IRS2, IFT56, FCSK, CFAP221, GSK3B, TJP2, ATXN2, PAFAH1B1, PPP1R3A, APLP2, AKAP1, ATG12, EFHC1, NCLN, TTC28, VPS16, ESYT2, BBS1, AP2M1, WWC1, UBTD1, C2CD5, PROM1, ASCC2, CDIPT, DYNC2I1, DENND2B, SACM1L, TMX3, INTS7, VPS28, DCAF8, LMNB1, DPY30, AFAP1, DNM2, LRGUK, TIAM1, UBAC2, DCTN2, OTUB1, IKBKG, KIAA1217, AKAP9, IFT46, CALM3, ABI1, MATR3, NADK, FXR2, AIMP2, CKLF, OSTC, MACF1, SYNPO, FLII, OFD1, CNOT7, TNPO1, CHD4, ILDR2, TNPO2, TIAL1, EEA1, XPO5, CHPT1, SAXO6, COPG2, VPS35, PDK1, FLOT1, WDR59, PACRG, RALA, DRC7, CSN2, RRBP1, EIF2A, DAG1, GANAB, WDR81, SYNE1, MLEC, AP2B1, ARMC3, PPP1CB, SCRIB, TTC12, UBE4A, ACLY, DDOST, CLMN, CLU, XIRP2, KIF27, CEP41, SFXN3, SPECC1, ERP29, ATP9A, STK11, RHOT2, AGTRAP, TRIM2, VTA1, SPHK2, TOMM40, PROS1, LMAN2, BSCL2, CUL7, AP2S1, SF3B1, COPS8, CHUK, RDH10, PPP1R12B, ACTN4, ABCF1, GNL1, NGEF, PEBP1, MAPT, ALG2, ADGB, MYH11, CCNY, COPS7A, SARM1, KLC4, KCNN2, BICD1, NVL, CMC1, TMED9, ODAD2, STRN3, FYTTD1, FNBP1, EIF3K, MTMR6, AAK1, VAPB, RIBC2, DRC10, FRY, GNAI3, MYO10, TRIP6, CCP110, PALD1, PDS5B, LPP, PUM1, FYCO1, KIFAP3, MIB1, OCLN, TACC2, TSG101, SPAG9, CCT6A, EMC1, XRN1, CNOT9, NEK9, DVL2, GYS1, RRAGA, PABPC1, LGMN, PCM1, CD2AP, RAB8A, SMAD3, IFT43, ODAD4, OPLAH, ACSL3, CCPG1, NDE1, BBS4, PHB2, ELMO2, CAV1, STX7, PPP5C, IGBP1, SNTB2, RAB5B, OGA, SAMM50, BTAF1, VPS51, STIM1, OPA1, FBXO16, RCN2, SPAG1, MFN1, SPAG8, PDIA6, STAM2, CDC42BPB, PTGR3, VMP1, ULK4, TSN, COPS5, GAA, DNM1L, ILF3, FRMD6, PLS3, NR3C1, TXNRD1, G3BP2, FUBP1, PDIA4, FLNC, SYNPR, INF2, MAVS, RBAK, SDK2, EIF3B, ANAPC5, SIDT2, PDE6D, COG1, ACBD3, JCAD, RUFY3, UBR4, MTUS2, DMD, PAK2, PTPRA, PLCH1, ILK, CUL4B, DNAI2, SENP3, IRS1, SLC31A1, RHOT1, SCFD2, PDIA3, STK36, ENKUR, SNX33, RAB24, AHI1, GPNMB, DRC2, VWA8, DLG1, NCK2, WDR93, VPS11, EIF3I, RAB2B, IFT80, ZNFX1, ITPRID2, BAG3, ACTN1, ANXA5, CROCC, FER, TEX9, GNS, PSMD9, HUWE1, CUL9, GLYR1, TBL2, XPO1, NID2, SBF1, YIF1A, RPP30, MARK3, GALC, SNTA1, CBLB, MBNL2, OTUD4, TLR7, ALDOC, CDV3, RAI14, RPGR, RALB, PDCD5, RAB28, DDX3X, TTC29, ATXN10, MON2, SPTA1, RAC1, BCAS3, CSRP1, SPART, EIF3F, TOM1, DIP2B, ANO6, CRK, TTI1, DERL1, MYOF, QDPR, SURF4, QKI, APC, BBS2, ERP44, STX8, NAMPT, SPICE1, MYO1B, ALDOA, PYGB, THOC2, IPO5, TAOK1, RAD21, UBE3A, XKR5, PARD3, BASP1, TMF1, LCA5, DDX21, MOB4, MPDZ, NPHP1, FCHO2, DTNB, UBE2H, CSDE1, PGAM1, SOS2, CLN3, PKP4, LAMP2, NUDC, DPM1, AP3B1, ADCY6, RAB5A, PEA15, CUL3, VCL, CETN2, TOP2B, ENAH, ASCC3, IRGM, MSI2, DNAI4, UBTD2, ABHD3, TMCC3, P4HA1, DRC1, RBM15, TPPP, HSPB8, ZYX, PTBP3, GULP1, AIMP1, AP1M1, IFT22, BRAF, DRC3, AP1G1, CCN6, GPAT3, NPM1, TAOK3, ODR4, EMC2, SIK3, CAPSL, NUB1, NFIX, IFT81, RER1, POMC, GAK, RRAGC, ASPH, MCAT, ADAM9, PIGU, SNX2, DYRK3, PLPP3, MFSD1, B9D2, SACS, TMED2, AHCY, CDC27, KIF2A, RAB5C, WDR47, DRC9, PKD2, TRMT1L, CKAP4, AGO2, IPO4, KIF5B, PLIN3, ADCK1, FBXO2, PTPRS, RAB21, FSD1L, CAPG, MALT1, ARFGEF1, CAP1, PLD2, SPCS2, MTSS1, GGCX, WDFY3, BRPF1, VPS45, FXR1, CALU, NRBP2, UBAP1, CDC42, RHOB, PPP4C, NUP93, KIF1B, CALR, LARP4, ABCF3, PPP6R1, FLNB, CD82, EVC2, PIGS, COPB2, IST1, JAK1, MAP1B, CD320, LIN7C, MSH6, PEF1, FKBP8, GLRX3, JHY, FSIP2, CDS2, HADHA, PDCD6, SLC12A7, DHX30, FHAD1, SNX18, BRCC3, NISCH, FBXL5, CDC42BPA, AP3D1, DLG5, RPN1, RAB2A, DERL2, WDR26, NFKB2, NUFIP2, WDR19, CD81, HK1, EIF3L, IFT25, SAFB, DOK1, ADD1, NME2, UGDH, RBBP4, RBP2, RAP1B, OSCP1, CPT1C, SRPRA, IFT57, OS9, RUFY1, TKT, IQUB, RCN1, COMT, USP9X, EPPK1, SND1, WASF2, PJA2, AP3M2, DHX29, TNPO3, AP2A2, SIL1, EIF3D, ANXA11, HBS1L, SRP68, TAB1, AIFM1, GIT1, TCAF2, EPS8, STT3B, DNAI7, PYGM, RINT1, PHPT1, LARP1, PPP6R3, NWD1, AMFR, TBL1X, PLTP, NRDC, TRIM9, CNTF, DDX25, EMD, SMC3, GCN1, EIF3M, ARL8A, COTL1, PON2, KRIT1, ITPR1, NSF, MAP6, GFOD2, EEF1B2, COPG1, SOAT1, APOB, ARMC9, MYO6, ROCK2, DDX3Y, OLA1, ETFA, STON1, SCFD1, BCR, DNAL4, TTC23, TWF1, RPAP3, COPE, LAMP1, EEF1G, FIBP, SPEF2, ROCK1, CEP89, G6PD, LRBA, TTLL5, MOK, NIN, MBOAT7, HYDIN, CHTOP, ARL3, SIRPA, NME5, STK24, TRAF2, DVL3, MAGI2, RFX3, KPNB1, UBXN4, NUBPL, FARP1, TXLNA, FMN2, FADS3, UBAP2, EDC4, ERO1A, CCDC6, NCK1, MT-CO2, TPPP3, PRAG1, FADS1, COQ8B, CEP83, AUP1, MAP1S, RTCB, SORBS3, MTCL3, MYO1F, EIF3A, REEP5, TULP3, CDC23, NEMP1, EXOC4, RPGRIP1L, ADPRH, MPRIP, NCALD, CSE1L, VPS52, RAP1A, DLEC1, AMPD3, HABP4, HM13, SFXN1, DDR1, MVP, DTNA, DHX36, TDRD7, UBA6, IFT88, SMAP2, MLF1, MINK1, MORN3, ARPIN, LIMA1, PEX6, BAG2, UNK, GBP2, CLIP2, RBM25, SYBU, GNAQ, LCP1, KEAP1, DHRS1, WNK1, UPF1, ARL8B, LCA5L, HYOU1, DOCK6, IPO9, SNX9, VPS41, STAM, VWA3A, PLCE1, GRIK5, ADAR, PLCB3, NPC1, RAB32, EFHC2, AP2A1, PSMD2, HOOK3, COPS6, GIPC2, NRDE2, STAB1, KIF3A, RMDN3, ZBBX, KIF3B, BBS7, NLRX1, ANXA6, VAC14, TTC8, HGS, PTPRF, PIMREG, RAB31, WDR54, TMED3, MYOM3, TRIOBP, BAX, SNX27, STAU1, MYCBP, RTRAF, CPT1A, SPNS1, PPIL6, DOCK7, RRAS, PCID2, MYH14, STT3A, SUN2, TPP2, SARAF, PARD3B, PCNT, LRCH1, GSTM5, RAB36, FMR1, UACA, DDX6, KNDC1, RPTOR, SYNJ1, RAB12, SLC1A4, DCTN1, DBNL, RSU1, CPNE3, SPAG6, PARL, CALM2, GNAI2, TSC1, CLIP1, PGAP1, STAT1, DOCK1, PEX5, NEBL, RIBC1, GPHN, BMP2K, G3BP1, LIMD1, VPS29, DCTN4, TAF2, ARL6, MNS1, TRAF3, ASAP1, ENO4, PALS1, GLIPR2, DHX32, MMS19, CSPP1, MBNL1, MYO9B, VTI1B, USO1, SAE1, KLC1, LXN, C2CD3, EDNRB, KANK2, KTN1, PPP1R12A, ANXA7, AMPD2, PAIP2, WDR1, PSMD1, CDC16, TAB2, NEK1, LASP1, DDB1, PHTF1, RSPH1, LSM12, TUT7, LIMS1, KIF24, WDR91, RGS22, PLOD1, FADS2, VAPA, RTN1, SLC25A10, NPHP4, SAXO2, SPEF1, PAK3, GAB1, NENF, WBP2, CISD1, EEF1D, LRRC1, NOP58, NTRK2, TIMM50, CCDC88A, BBS5, UVRAG, EVC, CDC37, STRAP, TRAP1, HNRNPC, ACBD5, ABCB6, CLCC1, LUZP1, IFT54, WDR7, ABCE1, FAS, NEDD4, GDPD1, SPECC1L, BIRC6, DRC11, SF3B6, KCTD5, ABCD1, HAUS3, COASY, LMNB2, RGS12, VPS18, MKS1, RTN4, RAB10, OGT, IQCE, GSTM1, MAPK8IP3, DRG1, KIF9, MTDH, XPR1, CTSA, TOP3B, CNPY3, PTPRK, RHOG, SCLT1, MAK, NEMF, MTCL2, LY6H, MTOR, KANK4, UBE4B, CATIP, CCN1, VASN, DMXL2, PSME1, PSMD5, HMOX2, TRPM7, MTMR9, ERAP1, HCFC1, IFT74, DYNC2I2, LRCH3, DAPK1, ITSN1, TGM2, RPN2, TECR, ABCD3, WDR11, IKBKB, PLOD3, INPPL1, PGAM5, COPA, NF1, SPCS3, PAWR, STOM, PIGT, EMC7, KIF19, NUP62, STON2, HACL1, USE1, UBA1, EIF3E, MGRN1, PSMD6, HINT1, CEP97
